Paper: PMC5681745
Gene lists read by software from the paper's tables and supplementary files (Rummagene). Names were converted to human gene symbols, whatever the organism studied; row order is not kept.

Column: fmed-04-00187.nxml--Unnamed_0
Caption: Patient treatment with CPAP did not change abnormal expression of clock genes (Table **3**)  Characterization of the gene expression within the patient group between the values recorded at t1 (Pt1) and the ones recorded at t2 (Pt2), as well as the results of hypothesis tests for comparison of gene expression between these time-pointsBMAL1Pt2CLOCKCRY1CRY2PER1PER2PER3
Genes (8): BMAL1 CLOCK CRY1 CRY2 OCA2 PER1 PER2 PER3
